Paper: PMC11208239
Source: Rummagene, which extracts columns of genes from supplementary tables. Genes are given as human symbols even where the study used another organism, and not in the table's order.

Column: 13258_2024_1524_MOESM1_ESM.pdf-1-Target
Genes (11): HDAC3, MMP2, TP53, PCNA, HDAC2, KAT5, HDAC4, HDAC1, BAX, MMP9, CDKN1B
